Paper: PMC9255048
Source: Rummagene, which extracts columns of genes from supplementary tables. Genes are given as human symbols even where the study used another organism, and not in the table's order.

Column: KONI_A_2096362_SM7914.docx-1-Ag
Caption: Supplemental Material  Click here for additional data file
Genes (7): LAMP1 CD4 PTPRC TIGIT LAG3 CD69 CD8A
